Gene lists read by software from the paper's tables and supplementary files (Rummagene). Names were converted to human gene symbols, whatever the organism studied; row order is not kept.

Genes (8): CDKN1C IGF2 MEST PEG10 PHLDA2 PLAGL1 SERPINA3 SNRPN
Column: mmr-05-04-0883.nxml--Gene
Caption: placentas derived from pregnancies with poor fetal growth and those complicated with preeclampsia (49–51,54) (**Table I**)  Methylation patterns of genes expressed in the placenta of pregnancies that delivered a growth-restricted or small for gestational age neonate.aIGF2/H19 (ICR)CDKN1C (ICR)H19CDKN1CPEG10PLAGL1SNRPNMESTPHLDA2SERPINA3IGF2

Paper: PMC3493070
